Source: Rummagene, which extracts columns of genes from supplementary tables. Genes are given as human symbols even where the study used another organism, and not in the table's order.

Genes (62): AGBL4, ARID5B, ATXN2, AUTS2, BDNF, BRWD1, BSN, BTN2A2, BTRC, CADM2, CDC42BPA, CHEK2, CHRNA4, CNNM2, CPSF6, CSPG5, CYP2A6, DCC, DIXDC1, ERBB3, FOXP1, GOLGA3, GRID2, ITIH3, JADE2, LMO3, MAD1L1, MAML3, MAPT, MCTP1, MLLT10, NCAM1, NOL4, NOL4L, NRXN3, OR10A6, PCDH9, PDE1C, PDE4B, PIP4P2, PTPRF, RERE, REV3L, SCAI, SDK1, SEMA3F, SEMA6D, SLC4A10, SOX6, SPATS2, SPPL3, TENM2, THSD7B, TOX, TRPC4, UBAP2L, USP19, VRK2, WDR90, WWP2, ZBTB16, ZBTB20
Column: 41467_2020_18489_MOESM5_ESM.xlsx-Supplementary_Data_3-Unnamed_10
Caption: Using LDSC**3**  Supplementary Data 3

Paper: PMC7598939
